Paper: PMC5382236
Source: Rummagene, which extracts columns of genes from supplementary tables. Genes are given as human symbols even where the study used another organism, and not in the table's order.

Column: mmc6.xlsx-Supplementary_Table_5-Gene_names
Caption: observed in this subset of Cluster C (Figures 4E and 4F; Tables S4 and **S5**)  Table S5. List of the Phosphorylated Proteins Belonging to the GO Term Splicesosome; Related to Figures 3 and 4Sequence window, phosphorylated amino acid residue, the biological function, the significance in the PCA analysis or after comparison with the proteome analysis, the kinase motif, the function according to(Papasaikas et al., 2015) are reported. POLR2A is shown in red
Genes (93): CDK9 POLR1A ELOA CDKN1B UBTF POLR2E ELOB SUPT5H XAB2 E2F3 RARA GTF2E2 CCNT1 ERCC8 ELL POLR1C POLR2C WEE1 TAF1C XPC SUPT16H ELOC TAF1A TAF10 CCNE1 NCBP2 HNRNPU ERCC3 NELFA ERCC2 NELFB XPA TAF5 TAF11 RNMT TAF13 TAF4 SUPT4H1 FZR1 ERCC1 POLR2A CCNT2 CCNH CAVIN1 RNGTT GTF2E1 TFDP1 CTDP1 CDK2 TAF1B E2F1 ACAT1 E2F2 CDKN1A GTF2H1 CDK1 ERCC4 NCBP1 ERCC6 MMS19 TAF9 CDK4 GTF2H4 RAD23B ESR1 DDB2 TCEA1 CCNE2 AR GTF2F2 DDB1 POLR1D GTF2A2 ERCC5 POLR2F SSRP1 GTF2F1 CDC25A TP53 RB1 TAF12 POLR2L GTF2H3 POLR2G POLR2B POLR1B CCNB1 CCND1 POLR2I MNAT1 TBP RPA3 POLR2H

Column: mmc6.xlsx-Supplementary_Table_5-Gene_names_1
Genes (18): SETD2 RPRD1B INTS1 IWS1 SUPT6H CDK7 TCEA1 MCM3 CDK12 CSTF3 HTATSF1 HNRNPU CTR9 POLR2A ZC3H13 CBX3 LEO1 GTF2F1

Column: mmc5.xlsx-Supplementary_Table_4-Gene_names
Caption: - were specifically observed in this subset of Cluster C (Figures 4E and 4F; **Tables S4**)  Table S4. List of the 792 Differentially Expressed Phosphorylated Sites in Patient-Derived Cells; Related to Figure 4Sequence window, phosphorylated amino acid residue, the cluster letter, the p value after the analysis with the LIMMA Bioconductor package in R are reported for all the samples. P-values < 0.05 and p-values >=0.05 are color-coded in shades of red and of blue, respectively. The phosphorylated sites whose proteins have been also identified in the proteome dataset are marked with a YES. If the p-value remained significant also after the normalization of the intensity of the site over the intensity of its protein they were marked with a ‘+’ (175 out of 665 sites). The peptide found in proteins with splicing variants were marked with a ‘+’. CDK7 and POLR2A are shown in red. CDK7: the doubly phosphorylated peptide is reported
Genes (27): SRRM2 RBM4 SLU7 RBM25 SFSWAP PRPF4 PRPF3 DDX5 SRSF3 POLR2A PNN PRP4K HNRNPA1 SNRNP200 SRSF6 HNRNPU RBM8A BUD13 SRSF2 SRSF9 HNRNPC U2AF2 CWC22 SRRM1 SRSF11 THRAP3 TRA2B
